Paper: PMC8582290
Gene lists read by software from the paper's tables and supplementary files (Rummagene). Names were converted to human gene symbols, whatever the organism studied; row order is not kept.

Column: CTM2-11-e638-s002.docx-0-Gene
Caption: Supporting information  Click here for additional data file
Genes (22): HBD, HP, MSH2, AZGP1, CP, ORM2, SERPINA6, SERPINC1, RCN1, AFM, CA1, RNF149, TF, SERPINA1, SERPINA3, LRG1, HBA1, A1BG, HBB, ALB, HMCN1, ORM1
